Source: Rummagene, which extracts columns of genes from supplementary tables. Genes are given as human symbols even where the study used another organism, and not in the table's order.

Genes (8): IL3RA, CD19, CD14, MME, SELL, NCAM1, PTPRC, CD4
Column: IMM-165-481-s001.docx-0-Marker

Paper: PMC9111570
